Source: Rummagene, which extracts columns of genes from supplementary tables. Genes are given as human symbols even where the study used another organism, and not in the table's order.

Genes (7): ACKR2, DIO2, GATA4, GATA6, MAB21L3, MEF2C, UBA7
Column: elife-100797-fig1-figsupp2-data1.xlsx-Sheet1-Unnamed_4

Paper: PMC11906159
